Gene lists read by software from the paper's tables and supplementary files (Rummagene). Names were converted to human gene symbols, whatever the organism studied; row order is not kept.

Genes (5): AKT1 PPARG RXRA TNF TOP2A
Column: 41598_2018_Article_25500.nxml--Major_targets

Paper: PMC5940835
